Gene lists read by software from the paper's tables and supplementary files (Rummagene). Names were converted to human gene symbols, whatever the organism studied; row order is not kept.

Genes (10): CD63 CCR3 PTPRC LAMP1 CXCR4 ENPP3 CD164 ANPEP CD69 PTGDR2
Column: ltab008.nxml--Marker

Paper: PMC9327101
